Paper: PMC12695457
Source: Rummagene, which extracts columns of genes from supplementary tables. Genes are given as human symbols even where the study used another organism, and not in the table's order.

Column: ACM2-26-e70330.nxml-TABLE_2-Mitigation_strategies
Genes (8): C12orf57, C2, C3, C4A, C5, C6, C7, C9
